Paper: PMC6595595
Gene lists read by software from the paper's tables and supplementary files (Rummagene). Names were converted to human gene symbols, whatever the organism studied; row order is not kept.

Column: 13287_2019_1249_MOESM1_ESM.docx-0-Primer_name
Caption: status of each MRE, seven candidate miRNAs were chosen for further analyses (Additional file **1**)  Table S1. Primer sequences used in this research. Table S2. Final list of candidate miRNAs. Table S3. List of potential miR-335-3p target genes related to WNT and TGFβ signaling pathways. Table S4. List of potential miR-335-5p target genes related to WNT and TGFβ signaling pathways. Figure S1. RT-qPCR results of C-MYC and CCND1 after mimics and siRNA treatment for miR-335-3p (A) and miR-335-5p (B). All experiments were done in three biological replicates and presented as mean ± SEM. Figure S2. RT-qPCR results of SMAD2 and SMAD3 expression. A) Pairing status of miR-335-3p (left) and miR-335-5p (right), with 3′UTR of SMAD7 gene. B) SMAD2 expression was not significantly changed followed by miR-335-3p (top) and miR-335-5p (bottom) overexpression. C) RT-qPCR data also showed no significant alterations in SMAD3 expression following miR-335-3p (top) and miR-335-5p (bottom) overexpression. All data are presented as mean ± SEM normalized against mimic-scr and siRNA-scr. GAPDH was used as a housekeeping gene. Figure S3. Genomic location of mir-335 presented in UCSC genome browser. miR-335 is located within the second intron of MEST gene, containing two conserved mature miRNAs (highlighted in red) including miR-335-3p and miR-335-5p. Figure S4. The potential targets of miR-335 in TGFβ (A) and WNT (B) signaling pathways according to the KEGG pathway. The target genes are marked with red stars. (DOCX 474 kb)
Genes (14): APC, CCND1, GAPDH, GATA4, HCN4, ISL1, MESP1, MYH6, NANOG, NKX2-5, SMAD2, SMAD4, SMAD7, TNNT2

Column: 13287_2019_1249_MOESM1_ESM.docx-2-Gene
Genes (12): APC, BMPR1A, BMPR1B, DKK1, FZD4, GSK3B, SMAD2, SMAD4, SMAD7, WNT16, WNT3, WNT5A

Column: 13287_2019_1249_MOESM1_ESM.docx-3-Gene
Genes (11): ACVR2A, APC, APC2, BMPR1B, BMPR2, FZD4, SMAD2, SMAD4, SMAD5, TGFB2, WNT10A
